Paper: PMC3241687
Gene lists read by software from the paper's tables and supplementary files (Rummagene). Names were converted to human gene symbols, whatever the organism studied; row order is not kept.

Column: pone.0028996.s005.xls-Sheet1-Gene_Name
Caption: 3 and 4, the gene expression was either increased or decreased by caffeine treatment (**Dataset S4**)  The variation of protein levels in pattern 4. The number in column of “caffeine treatment group” represents ratio of up-regulated proteins in caffeine treatment comparing to aged oocytes.(XLS)  Click here for additional data file
Genes (5): PARK7 ZP4 HSPA1B PGF GLUD1

Column: pone.0028996.s003.xls-Sheet1-Gene_Name
Caption: of protein levels in the caffeine group was opposite to the 24 hours-aged group (**Dataset S2**)  The variation of protein levels in pattern 1. The number in column of “aging group” represents ratio of up-regulated proteins in aged oocytes comparing to caffeine treatment.(XLS)  Click here for additional data file
Genes (17): ANXA2 AKR1A1 IDH3B HPRT1 BAG6 GAPDH AKR1B1 SLC25A6 CS GNAI3 PCNA ZP4 ACTB AHCY NRAP UGP2 APMAP

Column: pone.0028996.s006.xls-Sheet1-Gene_Name
Caption: the gene expression was either increased or decreased by caffeine treatment (Dataset S4 and **S5**)  The variation of protein levels in pattern 5. The number in column of “caffeine treatment group” represents ratio of down-regulated proteins in caffeine treatment comparing to aged oocytes.(XLS)  Click here for additional data file
Genes (9): GAPDH HSPA5 EEF1A1 CALR ENO3 ZP4 HSP90B1 ZP1 ZP2
